Paper: PMC12020305
Gene lists read by software from the paper's tables and supplementary files (Rummagene). Names were converted to human gene symbols, whatever the organism studied; row order is not kept.

Column: 12864_2025_11544_MOESM1_ESM.docx-4-Transcript
Genes (19): PTPRN2 KIAA2012 BEST4 ZDHHC3 GPR45 SERPINA11 ANO1 IGSF9B NLGN3 GRIN3B CAPN5 EBF2 TRH PTPRH PDZD2 C4A DUSP22 FKBPL ZNRF3

Column: 12864_2025_11544_MOESM1_ESM.docx-4-Symbol
Genes (22): TRH TRIOBP C4A FKBPL CAPN5 GPR45 SCN2A PTPRH DUSP22 SERPINA11 IGSF9B BEST4 KIAA2012 POLR1D NLGN3 GRIN3B PTPRN2 PDZD2 ZDHHC3 EBF2 ZNRF3 ANO1
